Gene lists read by software from the paper's tables and supplementary files (Rummagene). Names were converted to human gene symbols, whatever the organism studied; row order is not kept.

Genes (8): ACTB ADAM10 APP BACE1 BACE2 EEF1A1 GAPDH LRP1
Column: ECAM2015-153684.nxml--Gene_name

Paper: PMC4700861
